Gene lists read by software from the paper's tables and supplementary files (Rummagene). Names were converted to human gene symbols, whatever the organism studied; row order is not kept.

Genes (1088): ABCB10, ABCD3, ABHD10, ACIN1, ACOT8, ACTA1, ACTG1, ADAM2, ADAR, ADARB2, ADNP, AFG3L2, AFTPH, AGFG1, AGR2, AGRN, AHCYL2, AIFM1, AIMP1, AIMP2, AKAP11, ALDH18A1, ALDH3A2, ALDOA, ALG3, ALYREF, ANKRD18A, ANO7, ANXA2, AP1B1, AP1G1, AP2A1, AP2A2, AP2B1, AP2M1, APLP2, APOA5, ARAF, ARAP1, ARGLU1, ARHGAP35, ARHGEF3, ARIH1, ARL1, ARL13A, ARL6IP4, ASB15, ATAD3A, ATF6, ATG12, ATG13, ATG16L1, ATG2A, ATG3, ATG4A, ATG4B, ATG5, ATG7, ATP10D, ATP5F1A, ATP5F1C, ATP5IF1, ATP5MK, AVL9, AZGP1, AZI2, B2M, BAG3, BCAP31, BCKDK, BCLAF1, BDH1, BLM, BMS1, BOD1L1, BOP1, BRCC3, BRD4, BRIX1, BSDC1, BUB3, BYSL, C11orf58, C17orf75, C1orf35, C9orf78, CAD, CALM1, CAMSAP1, CANX, CAPRIN1, CAPZA1, CAPZA2, CAPZB, CARMIL1, CASP14, CBX3, CCDC150, CCDC39, CCDC47, CCPG1, CCSER2, CCT2, CCT3, CCT4, CCT5, CCT6A, CCT7, CCT8, CDC27, CDC37, CDC42, CDC5L, CDK11A, CDSN, CEBPZ, CENPB, CEP112, CEP131, CEP290, CEPT1, CERS2, CFAP20, CFL1, CHCHD3, CHD4, CHERP, CHI3L2, CHLSN, CHTF18, CIRBP, CKAP4, CKMT1A, CLASRP, CLINT1, CLPB, CLPTM1L, CLSPN, CLTA, CLTB, CLTC, CNP, COIL, COMTD1, COPA, COPB1, COPB2, COPG2, COPS2, COPS3, COPS4, COPS5, COPS6, COPS7A, COPS8, COX4I1, COX7B, COXFA4, CPSF2, CPSF6, CPSF7, CPT1A, CRACD, CREBRF, CRIPT, CRKL, CSDE1, CSE1L, CSNK1A1, CSNK1D, CSNK2A1, CSNK2A2, CSTA, CTNNB1, CTNND1, CTNND2, CTPS1, CTTN, CWC22, CYC1, DAP3, DARS1, DARS2, DCAF1, DCD, DDA1, DDB1, DDOST, DDX1, DDX17, DDX18, DDX21, DDX23, DDX24, DDX27, DDX39B, DDX3X, DDX41, DDX42, DDX46, DDX47, DDX49, DDX5, DDX50, DDX54, DDX6, DHCR24, DHCR7, DHX15, DHX30, DHX9, DIMT1, DIPK2A, DKC1, DNAJA1, DNAJA2, DNAJA3, DNAJB11, DNAJB12, DNAJB2, DNAJC1, DNAJC10, DNAJC15, DNAJC8, DPM1, DPY30, DSC1, DSC3, DSG1, DSP, DUSP19, DYNLL2, EBNA1BP2, EBP, ECD, ECM1, EEF1A2, EEF2, EFTUD2, EIF2A, EIF2AK2, EIF2S1, EIF2S2, EIF2S3B, EIF3A, EIF3B, EIF3C, EIF3D, EIF3E, EIF3F, EIF3G, EIF3I, EIF3J, EIF3K, EIF3L, EIF3M, EIF4A2, EIF4A3, EIF4G1, EIF5A2, EIF5B, EIF6, ELAVL1, ELMO2, ELOB, ELOC, EMC1, EMD, ENTR1, ENY2, EPB41L5, EPG5, EPPK1, EPRS1, ERAL1, ERBIN, ERGIC1, ERH, ERLIN1, ERLIN2, ERP44, ESYT1, ESYT2, ETF1, EWSR1, EXOC3, EXOSC4, EXOSC5, EXOSC6, EXOSC7, EXOSC8, EXOSC9, EZR, FAF2, FAM91A1, FAR1, FARSB, FASN, FAU, FBL, FBLL1, FBXO3, FEN1, FIP1L1, FKBP8, FLCN, FLG, FLG2, FLNA, FLNB, FNIP1, FRYL, FTSJ3, FUNDC1, FUNDC2, FXR1, FYCO1, G3BP1, GABARAP, GABARAPL2, GAK, GALNT3, GAPDH, GAR1, GEMIN5, GIT2, GLG1, GLUD1, GMEB2, GNAS, GNB2, GNL2, GNL3, GOLGA4, GOLGA6L1, GORAB, GPATCH8, GPC1, GPC4, GPC6, GPHRB, GPS1, GRSF1, GRWD1, GSTM3, GTF2E2, GTF2I, GTPBP4, H1-0, H1-10, H1-2, H1-5, H2AC14, H2AX, H2AZ2, H2BC15, H2BC21, H3-3B, H3-7, H3C1, H3C15, H4C1, HACD2, HACD3, HADHA, HADHB, HDAC1, HDAC6, HEATR3, HEATR5B, HMGN3, HNRNPA0, HNRNPA1, HNRNPA2B1, HNRNPA3, HNRNPAB, HNRNPC, HNRNPD, HNRNPDL, HNRNPF, HNRNPH1, HNRNPH2, HNRNPH3, HNRNPK, HNRNPL, HNRNPLL, HNRNPM, HNRNPR, HNRNPU, HNRNPUL1, HPS3, HPS5, HPS6, HRNR, HS2ST1, HSD17B10, HSP90AA1, HSP90AB1, HSP90B1, HSPA1A, HSPA2, HSPA5, HSPA6, HSPA8, HSPA9, HSPB1, HSPB8, HSPD1, HSPE1, HTATSF1, IARS1, IK, ILF2, ILF3, IMMT, IMP3, IMP4, IMPDH2, INTS3, IPO4, IPO7, IQGAP1, IQGAP3, IRGQ, ISOC1, ITPR3, JAK2, JUP, KARS1, KBTBD6, KBTBD7, KCNK1, KDELR2, KEAP1, KHDRBS1, KHSRP, KIF19, KIF4A, KLHL22, KLHL24, KLHL25, KPLCE, KPNA2, KPNB1, KPRP, KRT1, KRT10, KRT14, KRT16, KRT17, KRT18, KRT19, KRT2, KRT33A, KRT5, KRT6A, KRT77, KRT78, KRT8, KRT82, KRT9, LAD1, LANCL1, LANCL2, LARP1, LDAF1, LEMD2, LGALS3BP, LIMCH1, LLPH, LMNA, LMNB1, LRPPRC, LRRC41, LRRC45, LRRC59, LRRCC1, LSG1, LTBP1, LTV1, LUC7L, LUC7L2, LUC7L3, LYAR, MACROH2A1, MAGOHB, MAP1B, MAP1LC3B, MAP2K3, MATR3, MBOAT7, MCCC2, MCM3, MDGA1, MFAP1, MGST1, MGST2, MIB1, MICU1, MICU2, MIF, MISP, MKI67, MOGS, MPHOSPH10, MPV17, MRPL12, MRPL38, MRPS16, MRPS17, MRPS2, MRPS22, MRPS23, MRPS26, MRPS27, MRPS28, MRPS31, MRPS34, MRPS7, MRPS9, MRS2, MSH6, MSRA, MSRB2, MT-CO2, MTDH, MTERF4, MTHFD1L, MTMR4, MTREX, MUC5B, MVP, MYBBP1A, MYH14, MYH9, MYL12A, MYO18A, MYO1B, MYO1C, MYO1D, MYO5C, MYO6, NAP1L1, NAT10, NAXD, NAXE, NBN, NBR1, NCAPD2, NCBP1, NCOA5, NDE1, NDUFA5, NDUFAF4, NDUFB10, NDUFS2, NDUFS3, NDUFS7, NDUFS8, NEDD4, NELL2, NFKBIA, NIN, NIP7, NIPSNAP1, NIPSNAP2, NKAPL, NKTR, NME1, NOB1, NOC2L, NOC3L, NOL6, NOLC1, NOM1, NONO, NOP16, NOP2, NOP53, NOP56, NOP58, NPM1, NPRL2, NQO1, NSA2, NSMAF, NSUN4, NT5DC2, NTAQ1, NUCLEOLIN, NUDT21, OAS1, OAS3, OFD1, OGT, OPA1, OSBPL2, OSBPL8, P4HB, PABPC1, PABPC4, PABPN1, PAF1, PALM3, PAM, PCBP1, PCBP2, PCM1, PCMT1, PCMTD1, PCMTD2, PDCD11, PDCD4, PDE6H, PDIA3, PDIA4, PDIA6, PDK3, PDPR, PDS5A, PDSS1, PEF1, PELP1, PES1, PFKL, PFKM, PFKP, PGAM5, PHACTR2, PHB1, PHB2, PHF5A, PICALM, PIK3C2A, PJA2, PKLR, PKP3, PLEC, PML, PNISR, PNN, PNO1, POLD1, POLDIP2, POLR1E, POLR2B, POLR2C, POLR2J3, POLR3B, POTEE, PPAN, PPIA, PPIB, PPM1G, PPP1CA, PPP1R12A, PPP2CB, PPP2R1A, PPP2R2D, PRDX1, PRDX2, PRDX3, PRDX4, PREB, PREX1, PRKAA1, PRKAB1, PRKACB, PRKAG1, PRKAR1A, PRKAR1B, PRKCI, PRKDC, PRMT1, PRMT5, PRPF19, PRPF3, PRPF38A, PRPF38B, PRPF4, PRPF40A, PRPF6, PRPF8, PRPH, PRPS2, PRRC2C, PRSS1, PRXL2B, PSMA3, PSME2, PSPC1, PTBP1, PTGES3, PTPN6, PTRH2, PUF60, PUM3, PWP1, RAB3GAP1, RAB6B, RAB8B, RABGAP1, RACK1, RAD18, RAD51C, RALY, RAN, RAP1GAP, RARS1, RB1CC1, RBBP8NL, RBM12B, RBM14, RBM15, RBM25, RBM28, RBM39, RBM8A, RBMX, RBMXL1, RCC2, RCN2, RER1, RETREG1, RETREG3, RFC3, RFC4, RNF114, RNH1, RNPS1, RPF2, RPL10, RPL10A, RPL11, RPL12, RPL13, RPL13A, RPL14, RPL15, RPL17, RPL18, RPL18A, RPL19, RPL21, RPL22, RPL23, RPL23A, RPL24, RPL26, RPL26L1, RPL27, RPL27A, RPL28, RPL29, RPL3, RPL30, RPL31, RPL32, RPL34, RPL35, RPL35A, RPL36, RPL36A, RPL36AL, RPL37A, RPL38, RPL4, RPL5, RPL6, RPL7, RPL7A, RPL7L1, RPL8, RPL9, RPLP0, RPLP1, RPLP2, RPN1, RPN2, RPS10, RPS11, RPS12, RPS13, RPS14, RPS15, RPS15A, RPS16, RPS17, RPS18, RPS19, RPS2, RPS20, RPS23, RPS24, RPS25, RPS26, RPS27, RPS27L, RPS28, RPS29, RPS3, RPS3A, RPS4X, RPS5, RPS6, RPS7, RPS8, RPS9, RPSA, RRBP1, RRP12, RRP15, RRP9, RRS1, RSBN1, RSL1D1, RSRC1, RTCB, RTN4, RTRAF, RTTN, RUVBL1, RUVBL2, S100A13, S100A14, S100A7, S100A8, S100A9, SACS, SAFB, SAFB2, SAMM50, SAP18, SARNP, SART1, SCD, SCYL1, SDAD1, SDC1, SDC2, SDC4, SDF2L1, SDHA, SEC11A, SEC16A, SEC61A1, SEC61B, SEC62, SERBP1, SERF2, SERPINH1, SF3A1, SF3A3, SF3B1, SF3B2, SF3B3, SF3B4, SF3B5, SFN, SFPQ, SFXN1, SGPL1, SH3PXD2B, SHROOM3, SIAH1, SIAH2, SIRT1, SKIC8, SKP1, SLC25A1, SLC25A10, SLC25A11, SLC25A13, SLC25A29, SLC25A3, SLC25A4, SLC25A5, SLC25A6, SLC27A2, SLC27A3, SLC27A4, SLC38A1, SLC3A2, SLC75A1, SLIRP, SLTM, SMARCA2, SMARCD2, SMC1A, SMC3, SMN1, SMTNL2, SMU1, SND1, SNRNP200, SNRNP40, SNRNP70, SNRPA, SNRPA1, SNRPB2, SNRPC, SNRPD1, SNRPD2, SNRPD3, SNRPE, SNRPF, SNRPG, SNRPN, SNW1, SNX18, SON, SPATS2, SPCS2, SPOUT1, SPTB, SPTBN2, SPTLC2, SQSTM1, SREK1, SRP14, SRP9, SRRM1, SRRM2, SRRT, SRSF1, SRSF10, SRSF11, SRSF2, SRSF3, SRSF4, SRSF5, SRSF6, SRSF7, SRSF9, SSR4, SSRP1, SSX2IP, STAU1, STBD1, STK39, STMN1, STOML2, STT3B, SUB1, SUPT16H, SURF4, SYNCRIP, SZT2, TADA2B, TAF15, TAF7, TAGLN2, TARDBP, TARS2, TAX1BP1, TBC1D2B, TBC1D31, TBC1D5, TBC1D9, TBK1, TBL2, TBL3, TBR1, TCAF1, TCOF1, TCP1, TECPR2, TECR, TEX10, TEX2, TEX264, TGM1, TGM3, THEM6, THOC2, THOC5, THRAP3, TIMM50, TM9SF3, TMA16, TMA7, TMCO1, TMEM109, TMEM160, TMEM33, TMEM43, TMEM97, TMPO, TNFRSF8, TOP1, TP53BP1, TPM1, TRA2A, TRA2B, TRIM25, TRIM26, TRIM32, TRIM4, TRIM41, TRIP6, TRMT1L, TRPA1, TRPM4, TRPM7, TSG101, TSR1, TTLL5, TUBA1B, TUBA1C, TUBA8, TUBAL3, TUBB, TUBB4B, TUFM, TXN, TXNDC5, TXNIP, U2AF1, U2AF2, U2SURP, UBA5, UBAC2, UBB, UBE2R2, UBR4, UBXN7, ULK1, UPF1, UQCC5, UQCR10, USP17L10, USP39, USP7, USP9X, UTP18, UTP20, UTP3, VAPA, VAPB, VCP, VDAC1, VDAC2, VKORC1, VPS13C, VPS26A, VPS26B, VPS29, VPS35, VWA8, WASHC5, WDFY3, WDR11, WDR12, WDR18, WDR3, WDR6, WDR77, WWC3, XRCC5, XRCC6, XRN2, YBX1, YIPF3, YIPF4, YLPM1, YME1L1, YTHDC1, YWHAE, YWHAQ, ZBTB45, ZC3H13, ZC3H18, ZC3H4, ZC3HAV1, ZFAND1, ZMYM3, ZNF112, ZNF117, ZNF157, ZNF207, ZNF285, ZNF622, ZNF638, ZNF706, ZNF808, ZNRD2, ZRANB2, ZSWIM3
Column: 41467_2019_12094_MOESM2_ESM.xlsx-Supplementary_Data_1A-Unnamed_1
Caption: and Supplementary Fig. 4D–E. For a full list of identified proteins see Supplementary Data **1**  Supplementary Data 1

Genes (435): ABCD3, ABHD10, ACIN1, ACOT8, ADNP, AFG3L2, AGR2, AGRN, AIFM1, AKAP11, ALYREF, ANXA2, AP1G1, AP2A1, AP2B1, AP2M1, ARIH1, ATAD3A, ATG16L1, ATG2A, ATG3, ATG4A, ATG4B, ATG5, ATG7, ATP5F1C, AVL9, BLM, BOP1, BRIX1, BSDC1, BYSL, C17orf75, CALM1, CAPRIN1, CAPZB, CARMIL1, CBX3, CCDC47, CCPG1, CCT2, CCT3, CCT4, CCT5, CCT6A, CCT7, CCT8, CEBPZ, CENPB, CEP131, CHD4, CHLSN, CLPB, CLSPN, CLTA, CLTC, COPA, COPB2, COPS2, COPS4, COPS5, CPSF6, CPT1A, CSE1L, CSNK1A1, CSNK1D, CSNK2A1, CTNNB1, CTNND1, CTPS1, CYC1, DAP3, DCAF1, DDA1, DDB1, DDX1, DDX17, DDX18, DDX21, DDX23, DDX27, DDX39B, DDX54, DHCR24, DNAJA1, DNAJA2, DNAJA3, DNAJC10, DPM1, DSP, EBNA1BP2, EIF2S1, EIF2S2, EIF3A, EIF3B, EIF3D, EIF3E, EIF3F, EIF3G, EIF3I, EIF3L, EIF3M, EIF4A3, EIF4G1, ELOB, ENTR1, EPB41L5, EPG5, EPPK1, ERBIN, ERLIN2, ESYT1, ESYT2, ETF1, EZR, FAM91A1, FBL, FEN1, FIP1L1, FKBP8, FLCN, FNIP1, FRYL, FTSJ3, FUNDC2, FXR1, FYCO1, G3BP1, GABARAP, GABARAPL2, GAPDH, GLG1, GNAS, GNB2, GPC1, GPC4, GPC6, GTF2I, GTPBP4, H1-10, H1-5, HACD2, HACD3, HADHA, HADHB, HNRNPA0, HNRNPA3, HNRNPAB, HNRNPDL, HNRNPH1, HNRNPL, HNRNPM, HNRNPR, HNRNPUL1, HPS3, HPS5, HPS6, HSP90AA1, HSP90AB1, HSPA5, HSPB1, HSPE1, HTATSF1, IK, ILF2, ILF3, IMMT, IPO4, IQGAP1, IRGQ, KBTBD6, KBTBD7, KEAP1, KHDRBS1, KIF4A, KLHL22, KRT1, KRT10, KRT14, KRT19, KRT5, KRT9, LANCL2, LMNA, LMNB1, LRPPRC, LTV1, LUC7L3, MACROH2A1, MAGOHB, MAP1B, MAP1LC3B, MATR3, MCCC2, MFAP1, MIB1, MOGS, MRPL12, MRPL38, MRPS23, MRS2, MTERF4, MTHFD1L, MTMR4, MUC5B, MYBBP1A, MYO1B, MYO1C, MYO1D, MYO5C, MYO6, NAP1L1, NAT10, NAXD, NBR1, NCOA5, NDE1, NDUFA5, NDUFS3, NEDD4, NIPSNAP1, NIPSNAP2, NOB1, NOC2L, NOLC1, NONO, NOP16, NOP2, NQO1, NSUN4, OAS3, OSBPL8, P4HB, PABPC1, PABPN1, PALM3, PCBP2, PCM1, PDIA3, PELP1, PFKL, PFKP, PGAM5, PHB1, PHB2, PJA2, PKP3, PLEC, PNO1, POLD1, PPAN, PPIA, PPP1CA, PRDX3, PRDX4, PREX1, PRKAA1, PRKAG1, PRKAR1A, PRKDC, PRMT5, PRPF19, PRPF38A, PRPF38B, PRPF40A, PRPF6, PRSS1, PSPC1, PTBP1, RABGAP1, RAD18, RALY, RAP1GAP, RBBP8NL, RBM12B, RBM14, RBM28, RBMX, RCC2, RCN2, RETREG3, RNF114, RNPS1, RPL10, RPL10A, RPL11, RPL12, RPL13, RPL13A, RPL14, RPL15, RPL17, RPL18, RPL18A, RPL19, RPL21, RPL23, RPL23A, RPL24, RPL26, RPL27, RPL27A, RPL28, RPL29, RPL3, RPL30, RPL31, RPL32, RPL34, RPL35, RPL35A, RPL36, RPL36AL, RPL37A, RPL4, RPL5, RPL7, RPL7A, RPL7L1, RPL8, RPL9, RPLP0, RPLP1, RPLP2, RPN1, RPN2, RPS11, RPS15, RPS17, RPS26, RPS27, RPS28, RRP12, RRP15, RSL1D1, RTCB, RTRAF, S100A13, SAFB, SAFB2, SART1, SCYL1, SDC1, SDC2, SDC4, SEC61A1, SEC62, SERBP1, SERPINH1, SF3A1, SF3A3, SF3B2, SFPQ, SGPL1, SIRT1, SLC25A1, SLC25A11, SLC25A13, SLIRP, SLTM, SMC1A, SMC3, SMU1, SNRNP70, SNRPB2, SNRPD1, SNRPD3, SNRPN, SNX18, SQSTM1, SRP14, SRP9, SRRT, SRSF10, SRSF2, SRSF9, STAU1, STBD1, STK39, SURF4, SYNCRIP, SZT2, TAF15, TARDBP, TBC1D2B, TBC1D5, TBC1D9, TCOF1, TCP1, TECR, TEX2, TEX264, THEM6, THOC2, THRAP3, TIMM50, TMCO1, TMEM160, TMEM43, TMPO, TP53BP1, TRA2A, TRA2B, TRIM25, TSG101, TSR1, TUBB4B, TXN, TXNDC5, U2AF1, UBXN7, ULK1, UQCR10, USP39, USP7, UTP3, VAPB, VCP, VDAC2, VPS26A, VPS26B, VPS35, WDFY3, WDR11, WDR12, WDR18, XRCC5, XRCC6, YBX1, YIPF3, YME1L1, YWHAQ, ZC3HAV1, ZNRD2, ZRANB2
Column: 41467_2019_12094_MOESM2_ESM.xlsx-Supplementary_Data_1B-Supplementary_Data_1B_List_of_proteins_detected_in_GFP-GABARAP_co-immunoprecipitation_LC-MS_experiment; 41467_2019_12094_MOESM2_ESM.xlsx-Supplementary_Data_1C-Supplementary_Data_1C_List_of_proteins_detected_in_GFP-GABARAPL2_co-immunoprecipitation_LC-MS_experiment; 41467_2019_12094_MOESM2_ESM.xlsx-Supplementary_Data_1D-Supplementary_Data_1D_List_of_proteins_detected_in_GFP-LC3B_co-immunoprecipitation_LC-MS_experiment
Caption: and Supplementary Fig. 4D–E. For a full list of identified proteins see Supplementary Data **1**  Supplementary Data 1

Paper: PMC6744468
